Paper: PMC9064890
Source: Rummagene, which extracts columns of genes from supplementary tables. Genes are given as human symbols even where the study used another organism, and not in the table's order.

Column: v1.xml-Table_1-Unnamed_0
Genes (13): MMP14 MMP13 TIMP4 COL3A1 LTBP1 MMP9 TIMP3 TIMP1 COL1A1 TGFB1 MMP2 MMP8 TIMP2

Column: v1.xml-Table_2-Unnamed_0
Genes (9): ACTA2 CCL3 IFNG IL6 CD44 IL10 TNF CSF2 CCL2
